Gene lists read by software from the paper's tables and supplementary files (Rummagene). Names were converted to human gene symbols, whatever the organism studied; row order is not kept.

Genes (8): FADS1, SOS2, MED16, MUC1, PIP, IGFBP5, SCGB1D2, ZCCHC2
Column: main.nxml-Table_3-Symbol

Genes (27): KRT6A, NMI, NOD2, SERPINB13, S100A2, S100A8, SPRR1A, SERPINB3, APLP2, CANX, VDAC1, NAB1, CBX3, S100A9, DSC2, IFI16, HIF1A, S100A7, HSP90B1, KRT6B, ERCC5, FABP5, HNRNPC, B2M, TOP2A, EHF, KRT16
Column: main.nxml-Table_2a-Symbol

Genes (16): ID4, KLF2, LEPR, ZNF273, FHL1, FLG, WIF1, DUSP1, FN1, BGN, VCAN, PCSK5, TNNI2, CDHR1, TCF7L2, CXCL14
Column: main.nxml-Table_2b-Symbol

Genes (5): HSPA9, B2M, SP110, EIF5B, APLP2
Column: mmc1.pdf-0-Official_Symbol

Genes (18): FADS1, ERCC5, ITGB1BP1, MYH11, PIP, RPL37A, SCGB1D2, ATP1B1, IGFBP5, EPB41L1, KRT15, NDUFS2, MSMO1, HSPD1, RAPGEF3, MUC1, SOS2, MED16
Column: mmc1.pdf-53-Gene_Symbol

Genes (13): WIF1, HBA2, ZNF273, LEPR, TCF7L2, KLF2, MYH11, EGR1, BGN, FN1, TNNI2, ID4, CDHR1
Column: mmc1.pdf-54-GABARAPL1_GABARAPL3

Genes (25): S100A2, VDAC1, HSPA9, FLG, B2M, EHF, NAB1, RNF11, HNRNPC, TYMP, DSC2, CYP1B1, FHL1, DDX1, APLP2, PTP4A2, SERPINB3, MLEC, IL1RN, CANX, FABP5, HSP90B1, EIF5B, SP110, PURA
Column: mmc1.pdf-55-PCSK5

Genes (22): S100A8, IFI16, SPRR1A, TOP2A, DUOX1, TNFSF10, KRT6B, MMP12, KRT6A, S100A7, CBX3, CD24, NMI, ADAM8, CLCA2, SCO2, SERPINB13, HIF1A, KRT16, NOD2, PRRC2C, ANGPTL4
Column: mmc1.pdf-56-S100A9

Paper: PMC11891603
